Paper: PMC12702325 (part 3 of 3)
Source: Rummagene, which extracts columns of genes from supplementary tables. Genes are given as human symbols even where the study used another organism, and not in the table's order.

Column: mmc3.xlsx-Table_S3A-Uniprot_Gene
Genes (600): ABCA1 ABCA2 ABCA5 ABCA7 ABCB1 ABCC1 ABCC4 ABCC5 ACE ACE2 ACHE ACP2 ACVR1 ACVR2A ACVR2B ADAM10 ADAM15 ADAM17 ADAM22 ADAM23 ADAM9 ADCY3 ADCY9 ADGRA2 ADGRA3 ADGRB3 ADGRE5 ADGRG2 ADGRG6 ADGRL1 ADGRL2 ADGRL3 ADORA1 ADRA2C AGTR1 ALCAM ALPL AMIGO1 AMIGO2 AMIGO3 ANO5 ANO6 ANTXR1 APLP2 APP ASIC1 ATG9A ATP1A1 ATP1B1 ATP1B2 ATP1B3 ATP6V0A2 ATRN BACE1 BACE2 BCAM BMPR2 BOC BSG BST2 BTN2A1 C19orf38 C1orf159 C3orf80 CA12 CACHD1 CACNG8 CADM1 CADM2 CADM4 CALCRL CD101 CD109 CD151 CD1D CD274 CD276 CD302 CD34 CD40 CD46 CD47 CD55 CD58 CD59 CD63 CD7 CD70 CD80 CD82 CD83 CDC50A CDH1 CDH10 CDH15 CDH18 CDH2 CDH24 CDH3 CDH4 CDH6 CDON CELSR1 CELSR2 CELSR3 CHODL CLDN12 CLDND1 CLSTN3 CNNM2 CNNM3 CNNM4 CNTFR CNTN1 CNTNAP1 CPD CPM CR2 CRHR1 CSPG4 CSPG5 CXADR CXCL16 DAG1 DCBLD1 DCBLD2 DCHS1 DGCR2 DISP1 DISP2 DLK2 DLL1 DPEP1 DPP4 DSC2 DSC3 DSG1 DSG2 DSG3 ECE1 EDNRA EFNA1 EFNA2 EFNA3 EFNA4 EFNA5 EFNB1 EFNB2 EFNB3 EGFR ELAPOR2 ELFN1 ELFN2 EMB EMP3 ENPEP ENPP1 ENPP4 ENTPD1 ENTREP3 EPCAM EPHA2 EPHA3 EPHA4 EPHA5 EPHA7 EPHB1 EPHB2 EPHB3 EPHB4 ERBB2 ERBB4 ESAM F11R F2R F3 FAM171A1 FAM171A2 FAM171B FAM174A FAM174B FAS FAT1 FAT4 FCGRT FGFR1 FGFR2 FGFR3 FGFR4 FGFRL1 FKRP FLRT1 FLRT3 FLT1 FLT4 FNDC10 FOLR1 FRAS1 FREM2 FRRS1 FZD1 FZD10 FZD4 FZD9 GABBR2 GAS1 GDPD5 GFRA1 GFRA2 GFRA3 GGT1 GGT7 GINM1 GLMP GPC1 GPC3 GPM6B GPR107 GPR108 GPR161 GPR20 GPR27 GPR37 GRID1 GRM8 HEG1 HLA-B HLA-C HLA-DPA1 HLA-DPB1 HLA-DRA HYAL2 ICAM1 ICAM5 ICOSLG IFNAR1 IFNAR2 IFNGR1 IFNGR2 IGDCC3 IGDCC4 IGF1R IGF2R IGSF1 IGSF3 IGSF8 IGSF9 IGSF9B IL10RB IL13RA1 IL17RA IL17RB IL17RD IL18R1 IL1R1 IL1RAP IL27RA IL4R IL6ST INSR ITFG1 ITGA1 ITGA2 ITGA3 ITGA4 ITGA5 ITGA6 ITGA7 ITGA8 ITGA9 ITGAV ITGB1 ITGB3 ITGB4 ITGB5 JAG1 JAG2 JAM2 JAM3 KCNA3 KDR KIAA1549L KIRREL1 KIT KITLG KREMEN1 L1CAM LAMP1 LAMP2 LAMP3 LAYN LDLR LEPR LGR4 LIFR LINGO1 LMAN2 LMAN2L LMBRD1 LNPEP LPAR3 LPL LRFN1 LRFN3 LRFN4 LRFN5 LRIG1 LRIG2 LRIG3 LRP1 LRP2 LRP3 LRP4 LRP5 LRP6 LRRC24 LRRC32 LRRC4 LRRC4B LRRTM4 LSAMP M6PR MCAM MDGA1 MDGA2 MEGF10 MEGF8 MELTF MERTK MET MFAP3 MFAP3L MFSD2A MICA MME MPZL1 MPZL2 MPZL3 MRC2 MST1R MXRA8 NCAM1 NCAM2 NCR3LG1 NCSTN NECTIN1 NECTIN2 NECTIN3 NEGR1 NEMP1 NEO1 NFASC NKAIN1 NKAIN3 NLGN1 NMUR1 NOTCH1 NPC1 NPR1 NPTN NRCAM NRP1 NRP2 NT5E NTRK1 NTRK2 NUP210 OSMR OSTM1 P2RX4 PANX1 PCDH1 PCDH10 PCDH17 PCDH18 PCDH19 PCDH20 PCDH7 PCDH8 PCDH9 PCDHGA11 PCDHGC3 PCDHGC4 PDGFRA PGAP1 PGAP6 PIEZO1 PIEZO2 PIGR PIGT PLAUR PLPP1 PLXDC2 PLXNA1 PLXNA2 PLXNA3 PLXNB1 PLXNB2 PLXNC1 PLXND1 PODXL PODXL2 PRNP PROCR PRTG PTCH1 PTGER2 PTGER3 PTGFRN PTK7 PTPRB PTPRF PTPRG PTPRJ PTPRK PTPRM PTPRS PTPRU PTPRZ1 PVR QSOX2 RECK RET RGMA RHBDF2 RNF13 RNF130 RNF149 RNF150 RNF43 ROBO1 ROBO2 ROR1 ROR2 RPN1 RTN4R RTN4RL2 RYK S1PR1 S1PR2 S1PR3 S1PR5 SCARB1 SCARB2 SCARF2 SCN2A SCN4B SDK1 SDK2 SEMA4B SEMA4C SEMA4D SEMA4F SEMA4G SEMA6A SEMA6B SEMA6D SEMA7A SERINC5 SEZ6L2 SGCE SIDT2 SIRPA SLC11A2 SLC12A2 SLC12A5 SLC12A6 SLC12A7 SLC12A9 SLC15A1 SLC15A2 SLC15A4 SLC1A3 SLC1A4 SLC1A5 SLC22A23 SLC22A5 SLC23A2 SLC24A2 SLC26A2 SLC26A6 SLC29A1 SLC29A2 SLC29A4 SLC2A1 SLC2A12 SLC2A13 SLC2A4 SLC36A4 SLC38A1 SLC39A10 SLC39A14 SLC39A6 SLC39A8 SLC3A2 SLC43A1 SLC44A1 SLC44A2 SLC44A5 SLC45A4 SLC46A1 SLC4A7 SLC52A2 SLC5A3 SLC60A2 SLC6A11 SLC6A15 SLC6A6 SLC6A8 SLC6A9 SLC7A1 SLC7A2 SLC7A3 SLC9A6 SLC9A7 SLCO2A1 SLCO3A1 SLCO4A1 SLCO4C1 SLCO5A1 SLITRK1 SLITRK3 SLITRK5 SMO SORL1 SORT1 SPPL2A SPPL2B SSR1 STIM1 STT3B SUCO SUSD2 SUSD5 SV2A SYPL1 TACSTD2 TBXA2R TCTN2 TCTN3 TENM1 TENM3 TENM4 TFPI TGFBR1 TGFBR2 TGFBR3 TGOLN2 THBD THSD1 THY1 TLR1 TLR5 TLR6 TM9SF1 TM9SF3 TMC7 TMEFF1 TMEM132A TMEM132E TMEM178B TMEM179B TMEM231 TMEM245 TMEM25 TMEM63A TMEM63B TMEM63C TMEM67 TMEM87A TMEM87B TMEM9 TMPRSS13 TMX3 TNFRSF11A TNFRSF19 TNFRSF1A TPBG TSPAN13 TSPAN14 TSPAN15 TSPAN2 TSPAN3 TSPAN31 TSPAN33 TSPAN4 TSPAN6 TSPAN8 TTYH3 TXNDC15 TYRO3 UGT8 ULBP2 ULBP3 UNC5A UNC5B VASN VIPR1 VSIG10 VSTM4

Column: mmc3.xlsx-Table_S3B-Uniprot_Gene
Genes (542): ABCA3 ABCA5 ABCC1 ABCC10 ABCC4 ABCC5 ACP2 ACVR1 ACVR1B ACVR2A ACVR2B ADAM10 ADAM11 ADAM15 ADAM17 ADAM22 ADAM23 ADAM9 ADCY3 ADCY6 ADCY9 ADCYAP1R1 ADGRA2 ADGRA3 ADGRB2 ADGRB3 ADGRE5 ADGRG6 ADGRL1 ADGRL2 ADGRL3 ALCAM ALPL AMIGO1 AMIGO2 AMIGO3 ANKH ANO6 ANTXR1 ANTXR2 APLP2 APP ASIC1 ATG9A ATP13A1 ATP13A2 ATP13A3 ATP1A1 ATP1A3 ATP1B1 ATP1B2 ATP1B3 ATP2B3 ATP2B4 ATP6V0A2 ATRN BACE2 BCAM BMPR1A BMPR2 BSG BTN2A1 C1orf159 C5orf15 CA12 CACHD1 CADM1 CADM4 CALCRL CD109 CD151 CD164 CD276 CD302 CD320 CD36 CD46 CD47 CD55 CD58 CD59 CD63 CD82 CD9 CDC50A CDH1 CDH2 CDH24 CDH3 CDON CELSR1 CELSR2 CELSR3 CHPT1 CLDND1 CLN3 CLSTN3 CNNM2 CNNM3 CNNM4 CNTFR CNTN1 CNTNAP1 CPD CPM CR2 CSF1 CSPG4 CSPG5 CXADR CXCL16 CXCR4 DAG1 DAGLB DCBLD1 DCBLD2 DCHS1 DDR1 DDR2 DGCR2 DISP1 DISP2 DLL1 DPP4 DSC1 DSC2 DSC3 DSG1 DSG2 EBP ECE1 EDNRA EFNB1 EFNB2 EFNB3 EGFR ELAPOR2 ELFN2 EMB ENPP1 ENTREP3 EPHA2 EPHA3 EPHA4 EPHA5 EPHA7 EPHB1 EPHB2 EPHB3 EPHB4 ERBB2 ERBB4 ERMP1 ESAM F11R F2R F3 FAM171A1 FAM171A2 FAM171B FAS FAT1 FAT3 FAT4 FGFR1 FGFR2 FGFR3 FGFR4 FGFRL1 FLRT1 FLRT3 FLT1 FLT4 FLVCR1 FRAS1 FREM2 FRRS1 FZD1 FZD2 FZD3 FZD5 FZD6 FZD7 FZD8 FZD9 GABBR2 GAS1 GFRA1 GFRA3 GGT7 GINM1 GJA1 GP1BB GPC1 GPC2 GPC3 GPC4 GPC6 GPR107 GPR155 GPR180 GPR50 GRID1 HEG1 HLA-A HLA-B HLA-C HLA-DPB1 HLA-E HM13 HRH4 HYAL2 ICAM5 ICOSLG IFNAR1 IFNAR2 IFNGR1 IGDCC4 IGF1R IGF2R IGSF1 IGSF3 IGSF8 IL10RB IL13RA1 IL17RA IL18R1 IL1RAP IL27RA IL6ST INSR ITFG1 ITGA1 ITGA2 ITGA3 ITGA4 ITGA5 ITGA6 ITGA7 ITGA8 ITGA9 ITGAV ITGB1 ITGB3 ITGB4 ITGB5 ITGB6 ITM2B ITM2C JAG1 JAG2 JAM2 JAM3 KIRREL1 KIT L1CAM LAMP1 LAMP2 LAYN LDLR LEPR LGR4 LIFR LINGO1 LMAN2 LMAN2L LMBRD2 LNPEP LRFN1 LRFN3 LRIG1 LRIG2 LRIG3 LRP1 LRP2 LRP4 LRP5 LRP6 LRP8 LRRC15 LRRC24 LRRC4B LRRTM4 LY6G6C LYPD3 M6PR MALRD1 MANSC1 MCAM MCOLN1 MDGA2 MEGF8 MEGF9 MERTK MET MFAP3 MICA MME MMP16 MPZL1 MRC2 MXRA8 MYADM NCAM1 NCAM2 NCR3LG1 NCSTN NECTIN1 NECTIN2 NECTIN3 NEGR1 NEMP1 NEO1 NETO2 NFASC NGFR NLGN1 NLGN2 NOTCH1 NOTCH2 NOTCH3 NPC1 NPC1L1 NPTN NRCAM NRP1 NRP2 NRXN3 NUP210 PANX1 PCDH1 PCDH10 PCDH15 PCDH17 PCDH18 PCDH19 PCDH20 PCDH7 PCDH9 PCDHGA11 PCDHGC3 PCNX1 PGAP6 PIEZO1 PIGO PIGR PIGT PKD2 PKHD1L1 PLAUR PLPP1 PLPP3 PLXDC2 PLXNA1 PLXNA2 PLXNA3 PLXNA4 PLXNB1 PLXNB2 PLXND1 PODXL PODXL2 PRNP PROCR PRRT3 PRTG PSEN1 PSEN2 PTCH1 PTGFRN PTK7 PTPRA PTPRF PTPRG PTPRJ PTPRK PTPRM PTPRS PTPRU PTPRZ1 PVR QSOX1 QSOX2 RECK RHBDF2 RNF149 RNF150 RNFT1 ROBO1 ROBO2 ROR1 ROR2 RPN1 RTN4R RTN4RL2 RYK S1PR3 SCAP SCARB1 SCARB2 SCARF2 SDC2 SDK1 SDK2 SEMA4B SEMA4C SEMA4D SEMA4F SEMA4G SEMA6A SEMA6D SEMA7A SERINC1 SEZ6L2 SGCE SHISA8 SIDT2 SLC11A2 SLC12A2 SLC12A4 SLC12A7 SLC12A9 SLC16A1 SLC16A7 SLC19A1 SLC19A2 SLC1A3 SLC1A4 SLC1A5 SLC20A2 SLC22A5 SLC23A2 SLC26A2 SLC26A6 SLC29A1 SLC29A2 SLC2A1 SLC2A12 SLC30A1 SLC31A1 SLC33A1 SLC37A4 SLC38A1 SLC38A2 SLC38A9 SLC39A10 SLC39A14 SLC39A6 SLC3A2 SLC43A2 SLC44A1 SLC44A2 SLC44A5 SLC46A1 SLC47A1 SLC4A1 SLC4A4 SLC4A5 SLC4A7 SLC4A8 SLC52A2 SLC5A3 SLC5A6 SLC61A1 SLC6A11 SLC6A15 SLC6A6 SLC6A8 SLC6A9 SLC7A1 SLC7A2 SLC7A3 SLC7A5 SLC7A6 SLC8A1 SLC9A1 SLC9A6 SLCO4A1 SLITRK3 SLITRK5 SMO SORL1 SORT1 SSR1 STIM1 STT3B SUCO SUSD5 SV2A SYP SYPL1 TCTN2 TCTN3 TENM1 TENM3 TENM4 TGFBR1 TGFBR3 TGOLN2 THSD1 TLR6 TM9SF1 TM9SF2 TM9SF3 TM9SF4 TMED7 TMEFF1 TMEM106B TMEM131L TMEM132A TMEM161A TMEM178B TMEM231 TMEM63B TMEM67 TMEM87A TMX3 TMX4 TNFRSF10D TNFRSF11A TPBG TSPAN14 TSPAN15 TSPAN3 TSPAN33 TSPAN6 TSPAN9 TTYH2 TTYH3 TXNDC15 TYRO3 UBAC2 UGT8 ULBP2 ULBP3 UNC5B UNC5C UNC93B1 VASN VLDLR ZDHHC5 ZFYVE27

Column: mmc4.xlsx-Table_S4A-Uniprot_Gene
Genes (621): ABCA1 ABCA2 ABCA5 ABCA6 ABCA7 ABCA8 ABCB1 ABCC5 ACE ACP2 ADAM10 ADAM12 ADAM15 ADAM17 ADAM22 ADAM28 ADAM9 ADCY3 ADCY9 ADGRA2 ADGRA3 ADGRD1 ADGRE1 ADGRE3 ADGRE5 ADGRF5 ADGRG1 ADGRG2 ADGRG3 ADGRL2 ADGRL3 ADGRL4 ADORA1 ADRA2C AGTR2 ALCAM ALPL AMIGO1 AMIGO3 ANO1 ANO6 ANO7 ANO9 ANPEP ANTXR1 AOC3 APCDD1 APLNR APLP2 APP AQP1 ATG9A ATP1B1 ATP1B2 ATP1B3 ATP6V0A2 ATRN BACE1 BCAM BMPR2 BSG BST1 BST2 BTN2A1 C19orf38 C1orf159 CA12 CACHD1 CACNA1G CADM1 CADM2 CADM3 CADM4 CALCRL CASD1 CCR4 CD101 CD109 CD151 CD163 CD177 CD180 CD1C CD200 CD200R1 CD22 CD226 CD244 CD248 CD274 CD276 CD302 CD33 CD34 CD36 CD38 CD4 CD40 CD44 CD46 CD47 CD48 CD53 CD58 CD59 CD63 CD68 CD7 CD74 CD79B CD82 CD96 CDC50A CDCP1 CDH11 CDH13 CDH2 CDH3 CDH5 CDH6 CDHR3 CDHR4 CEACAM1 CEACAM4 CEACAM5 CEACAM6 CEACAM8 CELSR1 CELSR2 CLCA4 CLDND1 CLEC12A CLEC14A CLEC1A CLEC1B CLMP CLSTN2 CNNM2 CNNM4 CNTFR CNTN1 CNTN3 CNTNAP1 CPD CPM CR1 CSF2RA CSF2RB CSPG4 CSPG5 CXADR CXCL16 CYBB DAG1 DCBLD1 DCHS1 DDR2 DGCR2 DISP1 DPEP1 DPP10 DPP4 DPP6 DSC2 DSG1 DSG2 ECE1 EDNRA EFNA5 EFNB1 EFNB3 EGFR ELAPOR1 ELFN2 EMB EMCN EMP1 EMP3 ENG ENPEP ENPP1 ENPP4 ENTPD1 ENTPD3 EPCAM EPHA1 EPHA2 EPHA5 EPHB1 EPHB2 EPHB3 EPHB4 ERBB2 ERBB3 ERMP1 ERVMER34-1 ESAM F11R F2R F2RL3 F3 FAM171A1 FAM171A2 FAM171B FAM174A FAP FAS FAT1 FAT4 FCAR FCGR1A FCGRT FGFR1 FGFRL1 FKRP FLRT1 FLRT2 FLT1 FOLH1 FOLR1 FRAS1 FREM2 FRRS1 GABBR1 GABRA3 GABRP GDPD5 GGT1 GGT7 GINM1 GLMP GP2 GP5 GPC1 GPC3 GPM6B GPNMB GPR107 GPR108 GPR39 GRM7 HEG1 HEPH HFE HLA-A HLA-B HLA-C HLA-DPA1 HLA-DPB1 HLA-DQA1 HLA-DQB1 HLA-DQB2 HLA-DRA HYAL2 ICAM1 ICAM2 ICAM3 ICOSLG IFNAR1 IFNAR2 IFNGR1 IGDCC4 IGF1R IGF2R IGSF3 IGSF8 IGSF9 IL10RB IL13RA1 IL17RA IL17RB IL17RD IL18R1 IL1R1 IL20RA IL36R IL3RA IL4R IL6ST IL7R INSR ITGA1 ITGA11 ITGA2 ITGA2B ITGA3 ITGA4 ITGA5 ITGA6 ITGA7 ITGA8 ITGA9 ITGAD ITGAE ITGAL ITGAM ITGAV ITGAX ITGB1 ITGB2 ITGB3 ITGB4 ITGB5 ITGB6 ITGB8 JAG1 JAM2 JAM3 KDR KIRREL1 KIT LAIR1 LAMP1 LAMP2 LAMP3 LDLR LEPR LGR4 LIFR LILRB5 LMAN2 LMAN2L LMBRD1 LNPEP LPAR2 LPAR3 LRIG1 LRIG2 LRP1 LRP10 LRP11 LRP3 LRP4 LRP5 LRRC32 LRRC4 LRRC4B LRRN1 LRRN4CL LSAMP LTB4R LTBR LY6G6F LY75 LY9 LYVE1 M6PR MCAM MEGF8 MERTK MET MFAP3L MILR1 MME MPEG1 MPIG6B MPL MPZL1 MPZL2 MRC1 MRC2 MRGPRF MRGPRX1 MSLN MSR1 MST1R MUC13 MUC16 MUC4 MXRA8 NCAM1 NCAM2 NCR3LG1 NCSTN NECTIN1 NECTIN3 NEMP1 NEO1 NFASC NKAIN1 NKAIN3 NMUR1 NPC1 NPR1 NPR2 NPR3 NPTN NRCAM NRP1 NT5E NTRK2 NTRK3 NUP210 OPCML OSMR OSTM1 P2RX1 P2RX4 P2RX7 PANX1 PCDH17 PCDH18 PCDH19 PCDH7 PCDH9 PCDHGC3 PDGFRA PDGFRB PECAM1 PGAP1 PGAP6 PHEX PIEZO1 PIGR PIGT PILRA PKD1 PKD2 PKHD1L1 PLA2R1 PLPP1 PLPP2 PLVAP PLXDC2 PLXNA1 PLXNA2 PLXNA3 PLXNA4 PLXNB1 PLXNB2 PLXNC1 PLXND1 PODXL POPDC1 PRNP PROCR PROM1 PROM2 PTCH1 PTGER2 PTGFRN PTGIR PTH1R PTK7 PTPRB PTPRC PTPRD PTPRF PTPRG PTPRJ PTPRK PTPRM PTPRS PTPRU PVR QSOX2 RNF13 RNF149 RNF150 ROBO1 ROBO2 ROR2 RPN1 RXFP1 RYK S1PR1 S1PR2 S1PR4 SCAP SCARA5 SCARB1 SCARB2 SCN2A SCN2B SCNN1B SDK1 SDK2 SELL SELP SEMA4B SEMA4C SEMA4D SEMA4G SEMA5A SEMA7A SERINC3 SERINC5 SEZ6L2 SGCB SGCE SIDT2 SIGLEC1 SIGLEC5 SIGLEC7 SIGLEC9 SLC11A2 SLC12A2 SLC12A6 SLC12A9 SLC15A1 SLC15A2 SLC15A4 SLC1A3 SLC1A4 SLC1A5 SLC24A3 SLC26A2 SLC28A3 SLC29A1 SLC29A2 SLC2A1 SLC2A13 SLC2A4 SLC2A9 SLC36A4 SLC39A14 SLC39A6 SLC39A8 SLC3A1 SLC3A2 SLC43A1 SLC43A3 SLC44A1 SLC44A2 SLC44A4 SLC45A4 SLC46A1 SLC46A2 SLC4A1 SLC4A7 SLC52A2 SLC5A1 SLC5A3 SLC60A2 SLC6A14 SLC6A9 SLC7A1 SLC8B1 SLC9A1 SLC9A6 SLC9A7 SLC9D1 SLCO3A1 SLCO4C1 SLITRK4 SLITRK6 SMO SORCS2 SORL1 SORT1 SPPL2A SPPL2B SSR1 STAB1 STEAP4 STIM1 STIMATE STS STT3B SUCO SUSD1 SUSD2 SV2A SYPL1 TACSTD2 TBXA2R TCTN2 TCTN3 TEK TENM3 TENM4 TGOLN2 THSD1 THY1 TLR1 TLR2 TLR3 TLR5 TLR7 TLR8 TM9SF1 TM9SF3 TMED7 TMEM106B TMEM114 TMEM131L TMEM132C TMEM179B TMEM231 TMEM245 TMEM26 TMEM62 TMEM63B TMEM87A TMEM87B TMPRSS11B TMPRSS11E TMX3 TP53I13 TPBG TSPAN1 TSPAN13 TSPAN15 TSPAN3 TSPAN31 TSPAN33 TSPAN6 TSPAN8 TSPAN9 TTYH3 TXNDC15 TYRO3 UGT8 UNC5D VASN VNN1 VNN2 VSIG10 VSIR VSTM4 VTCN1

Column: mmc4.xlsx-Table_S4B-Uniprot_Gene
Genes (666): ABCA1 ABCA13 ABCA2 ABCA5 ABCA7 ABCA8 ABCC1 ABCC4 ACE ACP2 ADAM10 ADAM15 ADAM17 ADAM22 ADAM28 ADAM33 ADCY3 ADCY9 ADGRA2 ADGRA3 ADGRD1 ADGRE3 ADGRE5 ADGRF5 ADGRG1 ADGRG2 ADGRG3 ADGRL1 ADGRL2 ADGRL3 ADGRL4 ADRA2C ALCAM ALPL AMIGO2 AMIGO3 ANO1 ANO6 ANO7 ANO9 ANPEP ANTXR1 AOC3 APCDD1 APLP2 APP ASTN2 ATG9A ATP1B1 ATP1B2 ATP1B3 ATP6V0A2 ATRN BACE1 BACE2 BCAM BMPR2 BSG BST1 BST2 BTN2A1 BTNL9 C19orf38 C1orf159 CA12 CACHD1 CADM1 CADM2 CADM3 CADM4 CALCRL CASD1 CCR4 CD101 CD109 CD14 CD151 CD163 CD163L1 CD177 CD180 CD1D CD2 CD200 CD200R1 CD244 CD248 CD274 CD276 CD28 CD302 CD33 CD34 CD36 CD38 CD4 CD44 CD46 CD47 CD48 CD5 CD55 CD58 CD59 CD63 CD68 CD69 CD7 CD74 CD82 CD96 CDC50A CDCP1 CDH1 CDH10 CDH11 CDH13 CDH2 CDH4 CDH5 CDH6 CDHR3 CDHR4 CEACAM1 CEACAM4 CEACAM5 CEACAM6 CEACAM7 CEACAM8 CELSR1 CELSR2 CHODL CLDN12 CLDND1 CLEC12A CLEC14A CLEC1B CLMP CNNM2 CNNM3 CNNM4 CNTFR CNTN1 CNTN3 CNTNAP1 CPD CPM CR1 CSF2RA CSF2RB CSMD2 CSPG4 CXADR CXCR3 CXCR5 CYBB DAG1 DCBLD1 DCHS1 DDR2 DGCR2 DISP1 DISP2 DPEP1 DPP10 DPP4 DPP6 DSC2 DSG1 DSG2 DSG3 DUOX1 ECE1 EDNRA EFNA4 EFNA5 EGFR ELAPOR1 ELAPOR2 ELFN1 ELFN2 EMP1 EMP3 ENG ENPEP ENPP1 ENPP4 ENPP5 ENTPD1 ENTPD3 EPCAM EPHA1 EPHA2 EPHA3 EPHA5 EPHB1 EPHB2 EPHB3 EPHB4 ERBB2 ERBB3 ERBB4 ERMP1 ERVMER34-1 ESAM EVC2 F11R F3 FAM171A1 FAM171A2 FAM171B FAP FAS FAT1 FAT4 FCAR FCGR1A FCGRT FGFR1 FGFR4 FGFRL1 FKRP FLRT1 FLRT2 FLRT3 FLT1 FLT4 FOLH1 FOLR1 FPR2 FRAS1 FREM2 FRRS1 GABRA3 GABRB3 GABRP GDPD5 GGT1 GGT7 GINM1 GLMP GP2 GPC3 GPM6B GPNMB GPR107 GPR108 GPR180 GPR20 GPR39 GRM7 HEG1 HEPH HFE HLA-B HLA-C HLA-DMB HLA-DQA1 HLA-DQB2 HLA-DRA HLA-DRB3 HLA-DRB4 HLA-G HYAL2 ICAM1 ICAM2 ICAM3 ICOSLG IFNAR1 IFNAR2 IFNGR2 IGDCC4 IGF1R IGF2R IGSF1 IGSF3 IGSF6 IGSF8 IGSF9 IL10RB IL13RA1 IL17RA IL17RB IL17RD IL18R1 IL1R1 IL1RAP IL20RA IL27RA IL2RG IL3RA IL4R IL5RA IL6ST IL7R INSR ITFG1 ITGA1 ITGA11 ITGA2 ITGA2B ITGA3 ITGA4 ITGA5 ITGA6 ITGA7 ITGA8 ITGA9 ITGAE ITGAL ITGAM ITGAV ITGAX ITGB1 ITGB2 ITGB3 ITGB4 ITGB5 ITGB6 ITGB8 JAM2 JAM3 JAML KDR KIR2DS4 KIRREL1 KIT KLRC1 KLRG1 LAMP1 LAMP2 LAMP3 LDLR LEPR LGR4 LIFR LILRA2 LILRB1 LILRB5 LINGO1 LINGO2 LMAN2 LMAN2L LMBRD1 LNPEP LPAR2 LPAR3 LPAR6 LRFN1 LRFN3 LRIG1 LRIG2 LRIG3 LRP1 LRP10 LRP3 LRP4 LRP6 LRRC32 LRRC4B LRRC4C LRRC52 LRRN1 LSAMP LTB4R LTBR LY6G6F LY75 LY9 M6PR MCAM MCOLN1 MDGA1 MEGF8 MERTK MET MFAP3 MFAP3L MFSD2A MFSD6 MICA MILR1 MME MPIG6B MPZL1 MPZL2 MR1 MRC1 MRC2 MRGPRF MSLN MSR1 MST1R MUC1 MUC13 MUC16 MUC4 MXRA8 NCAM2 NCSTN NECTIN1 NECTIN3 NEMP1 NEO1 NFASC NIPAL2 NKAIN1 NKAIN3 NMUR1 NOTCH1 NPC1 NPR1 NPR2 NPR3 NPTN NRCAM NRP1 NT5E NTM NTRK3 NUP210 OSMR OSTM1 P2RX1 P2RX4 P2RX7 PANX1 PCDH1 PCDH17 PCDH18 PCDH19 PCDH7 PCDHB11 PDGFRA PDGFRB PECAM1 PGAP1 PGAP6 PHEX PIEZO1 PIGO PIGR PIGT PILRA PKD2 PKHD1L1 PLA2R1 PLAUR PLPP1 PLPP2 PLVAP PLXDC2 PLXNA1 PLXNA2 PLXNA3 PLXNA4 PLXNB1 PLXNB2 PLXNB3 PLXNC1 PLXND1 PODXL POPDC1 PRLR PRNP PROCR PROM1 PROM2 PTCH1 PTGFRN PTGIR PTK7 PTPRB PTPRC PTPRD PTPRF PTPRG PTPRJ PTPRK PTPRM PTPRS PTPRU PVR QSOX2 RHCG RNF13 RNF130 RNF149 RNF150 ROBO1 ROBO2 ROR2 RPN1 RXFP1 RYK S1PR1 S1PR2 S1PR4 S1PR5 SCAP SCARA5 SCARB1 SCARB2 SCN4B SCNN1B SDK1 SDK2 SELL SELP SEMA4B SEMA4C SEMA4D SEMA4G SEMA5A SERINC3 SERINC5 SEZ6L2 SGCB SGCE SIDT1 SIDT2 SIGLEC1 SIGLEC14 SIGLEC5 SIGLEC7 SIGLEC9 SIRPA SIRPB1 SLAMF1 SLAMF6 SLAMF7 SLC11A2 SLC12A2 SLC12A4 SLC12A7 SLC12A9 SLC14A1 SLC15A1 SLC15A2 SLC18A2 SLC1A3 SLC1A4 SLC1A5 SLC22A3 SLC22A5 SLC23A2 SLC24A3 SLC26A2 SLC26A6 SLC28A3 SLC29A1 SLC29A2 SLC2A1 SLC2A13 SLC2A4 SLC2A9 SLC34A2 SLC37A1 SLC37A3 SLC39A14 SLC39A6 SLC39A8 SLC3A1 SLC3A2 SLC43A1 SLC44A1 SLC44A2 SLC44A4 SLC45A4 SLC46A1 SLC46A2 SLC4A7 SLC52A2 SLC5A3 SLC5A5 SLC5A9 SLC60A1 SLC60A2 SLC6A14 SLC6A6 SLC6A9 SLC7A1 SLC9A6 SLC9A7 SLC9D1 SLCO2A1 SLCO4C1 SLITRK4 SLITRK6 SORCS2 SORL1 SORT1 SPPL2A SSR1 STAB1 STEAP4 STIM1 STS STT3B SUCO SUSD1 SUSD2 SV2A SYPL1 TACSTD2 TARM1 TCTN2 TCTN3 TEK TENM3 TENM4 TGOLN2 THBD THSD1 THY1 TLR1 TLR2 TLR3 TLR4 TLR5 TLR6 TLR7 TLR8 TLR9 TM9SF1 TM9SF3 TMC7 TMED7 TMEM114 TMEM131L TMEM132A TMEM132B TMEM132C TMEM179B TMEM231 TMEM25 TMEM26 TMEM62 TMEM63B TMEM67 TMEM87A TMEM87B TMEM8B TMPRSS11B TMX4 TNFRSF11A TPBG TPBGL TSPAN1 TSPAN14 TSPAN3 TSPAN31 TSPAN6 TSPAN8 TSPAN9 TTYH3 TXNDC15 TYRO3 UGT8 VASN VNN1 VNN2 VSIR VSTM1 VSTM4 VTCN1
